Paper: PMC12112407 (part 2 of 3)
Source: Rummagene, which extracts columns of genes from supplementary tables. Genes are given as human symbols even where the study used another organism, and not in the table's order.

Column: pone.0322130.s001.pdf-30-FGR
Genes (12): CLEC5A CLMP CNRIP1 FGR FRMD6 H4C4 IRAG1 LRRC15 MAG SAMSN1 TICRR ZNF141

Column: pone.0322130.s001.pdf-30-PLEK
Genes (49): ADAM12 ALOX5AP C1QTNF6 CCN4 CD22 CD4 CD53 CLEC7A CLMP COL10A1 COL11A1 COL3A1 COL5A2 COL8A1 CTSK CYBB CYTH4 ECM1 EVI2B FANCI FBN1 FCGR1A FERMT3 FILIP1L FN1 FNDC1 FYB1 GNA15 H1-4 INHBA ITGA11 ITGAM ITGAX ITGB2 LAT2 LSP1 LYZ MMP11 MMP2 MYO1F OLR1 PDGFRA PIGG PRRX1 PTPRC SNAI2 SPI1 THBS2 ZNF721

Column: pone.0322130.s001.pdf-30-FCGR1A
Genes (9): FCGR1A ITGAX PTPRC ROPN1L TMIGD3 ZNF433 ZNF841 ZNF845 ZSCAN12

Column: pone.0322130.s001.pdf-30-GIMAP4
Genes (46): ADAP2 AIF1 ALOX5AP APBB1IP C1QA C1QB C1QC C3AR1 CD14 CD2 CD53 CD86 CFAP144 CFAP45 CFAP90 CIMIP1 CYBB FCER1G FCGR3A FERMT3 FYB1 GIMAP6 HAVCR2 IL10RA IL2RB LAIR1 LAPTM5 LCP2 LILRB4 MNDA NCF2 NCF4 PTPRC RNASE6 SLAMF8 SLCO2B1 SPI1 TRPV2 TYROBP VSIG4 WDR38 ZKSCAN4 ZMYND10 ZNF160 ZNF28 ZNF791

Column: pone.0322130.s001.pdf-31-IL10RA
Genes (55): ABI3 ADAP2 AIF1 ALOX5AP APBB1IP C1QB C1QC C1orf162 C3AR1 CCR1 CD14 CD163 CD300A CD37 CD4 CD48 CD53 CD86 CSF1R CYBB EVI2B FCER1G FCGR2A FCGR3A FERMT3 FGL2 FPR3 GIMAP4 GIMAP6 GPR34 HAVCR2 HCK ITGB2 LAIR1 LAPTM5 LCP2 LILRB4 LRRC25 MNDA MPEG1 MS4A4A MS4A6A MS4A7 MSR1 NCF4 PLEK RNASE6 SASH3 SELPLG SPI1 SRGN TIPE2 TLR2 VSIG4 WAS

Column: pone.0322130.s001.pdf-31-PTPRC
Genes (7): ADAM12 CASP8AP2 CD7 CFAP45 DEPDC5 PTPRC WDR38

Column: pone.0322130.s001.pdf-31-MS4A7
Genes (54): ADAMTS2 C1QTNF6 C3AR1 CCR1 CD37 CD53 CFAP90 CIMAP3 COL11A1 COL1A1 COL1A2 COL3A1 COL5A1 COL5A2 COL5A3 COL6A3 CRISPLD2 CTSW CYBB ECM1 EVI2B FCGR2A FCGR3A FERMT3 FGL2 FN1 FPR3 HAVCR2 HCK INHBA ITGA11 ITGB2 LAPTM5 LOX LPXN MMP2 MPEG1 MS4A4A MS4A6A NKG7 OLFML2B PLEK POSTN PRR14L RSPH1 SASH3 SELPLG SPARC TEKT2 THBS2 VCAN WDR38 ZMYND10 ZNF292

Column: pone.0322130.s001.pdf-32-PTPRC
Genes (46): ADAP2 APBB1IP C3AR1 CD163 CD300A CD37 CD53 CD86 CSF1R CYBB CYTH4 EVI2B FCGR2A FERMT3 FPR3 GNA15 GPR34 HAVCR2 HCK IL10RA ITGAX ITGB2 LAIR1 LAT2 LCP2 LILRB4 LRRC25 LSP1 MNDA MPEG1 MS4A6A MYO1F NCF2 NCF4 OSCAR PLEK PTPRC RNASE6 SASH3 SELPLG SH2B3 SLCO2B1 STAB1 TIPE2 TLR2 WAS

Column: pone.0322130.s001.pdf-32-WDR38
Genes (7): CCN4 CCNK CD3E LAT2 WDR38 ZNF324 ZNF566

Column: pone.0322130.s001.pdf-32-C5orf49
Genes (55): ABI3 ADAMTS2 ADAP2 AIF1 ALOX5AP APBB1IP BTBD7 C1QC C3AR1 CCL5 CD14 CD2 CD300A CD37 CD53 CD86 CIMIP1 COL8A1 CRISPLD2 CSF1R CYBB EVI2B FCER1G FERMT3 FYB1 GZMA HAVCR2 HCK IL2RG ITGB2 LAIR1 LAPTM5 LCP2 LILRB4 LPXN LRRC25 LSP1 LY86 MS4A6A NCF4 NKG7 RNASE6 SASH3 SELPLG SLAMF8 SPI1 THBS2 TIPE2 TREM2 TRIM28 VCAN WAS ZBTB45 ZNF529 ZNF584

Column: pone.0322130.s001.pdf-33-CD53
Genes (55): ABI3 ADAP2 AIF1 ALOX5AP APBB1IP C3AR1 CCR1 CD14 CD163 CD300A CD37 CD4 CD86 DOK3 EVI2B FCGR1A FCGR2A FERMT3 FYB1 GIMAP4 GIMAP6 GNA15 GPR34 HAVCR2 HCK IL10RA ITGAX LAIR1 LAPTM5 LAT2 LCP2 LILRB4 LRRC25 MNDA MPEG1 MS4A6A MS4A7 MYO1F NCF4 NPL OSCAR PLEK PTPRC SASH3 SELPLG SH2B3 SLCO2B1 SPI1 STAB1 TIPE2 TLR2 TRPV2 VSIG4 WAS ZNF84

Column: pone.0322130.s001.pdf-33-CCN4
Genes (8): CCN4 COL5A3 DOK2 FYB1 HBA1 IL2RB TRPV2 ZNF432

Column: pone.0322130.s001.pdf-33-COL5A2
Genes (46): ADAMTS2 ADAP2 APBB1IP C1QTNF6 C3AR1 CCR1 CD37 CD53 CD86 COL3A1 COL5A1 COL5A2 COL6A3 CYBB EVI2B FCGR2A FCGR3A FERMT3 FGL2 FN1 GIMAP4 GIMAP6 HAVCR2 HBA2 HBB HCK IL10RA LAIR1 LAPTM5 LCP2 LILRB4 LPXN MNDA MPEG1 MS4A4A MS4A6A MS4A7 NCF4 PLEK POSTN SASH3 SELPLG SPI1 TNFSF13B WAS ZNF614

Column: pone.0322130.s001.pdf-34-CYTH4
Genes (6): ASPN CYTH4 DNAL1 IGSF6 MYO1F ZNF227

Column: pone.0322130.s001.pdf-34-LSP1
Genes (49): ABI3 ADAP2 AIF1 APBB1IP ARHGAP30 BBOF1 C1QA C1QB C1QC CD14 CD37 CD4 CD53 COL11A1 CSF1R CYBB DOK3 FCGR3A FERMT3 FYB1 GNA15 HCK IL10RA ITGAX ITGB2 LAIR1 LAPTM5 LAT2 LCP2 LILRB4 LPXN LRRC25 LSP1 NCF4 OSCAR PLEK POSTN PTPRC RNASE6 SASH3 SELPLG SLAMF8 SPI1 STAB1 TIPE2 VSIG4 WAS ZNF180 ZNF45

Column: pone.0322130.s001.pdf-34-COL5A3
Genes (7): COL5A3 IL10RA MCM10 SSC5D TRAPPC10 ZNF100 ZNF439

Column: pone.0322130.s001.pdf-34-MMP11
Genes (55): ADAP2 APBB1IP ARHGAP30 C1QB C1QC C3AR1 CCR1 CD163 CD300A CD37 CD53 CD86 COL3A1 COL5A1 COL8A1 CSF1R CYBB EVI2B FCGR2A FCGR3A FERMT3 FGL2 FPR3 GIMAP6 HAVCR2 HCK ITGB2 LAIR1 LAPTM5 LCP2 LILRB4 LRRC25 MCM3AP MMP19 MNDA MPEG1 MS4A4A MS4A6A MS4A7 NCAPH NCF4 PLEK PODN SASH3 SELPLG SIGLEC1 SLCO2B1 STAB1 THBS2 TLR2 TNFRSF1B VSIG4 WAS ZNF43 ZNF700

Column: pone.0322130.s001.pdf-35-IGSF6
Genes (5): DOK3 FCGR1A IGSF6 ROPN1L SMG6

Column: pone.0322130.s001.pdf-35-MNDA
Genes (53): ABI3 ADAP2 AIF1 ANKFY1 APBB1IP C1QA C1QB C1QC C3AR1 CD14 CD300A CD37 CD53 CD86 CFAP144 CFAP45 CFAP90 CIMIP1 CYBB EVI2B FCER1G FCGR2A FCGR3A FERMT3 FYB1 GIMAP4 GPR34 HAVCR2 HCK IL10RA ITGAX ITGB2 LAIR1 LAPTM5 LAT2 LCP2 LILRB4 LRRC25 LST1 LY86 LYZ MS4A6A MS4A7 MSR1 NCF4 RNASE6 SASH3 SPI1 TIPE2 TYROBP VSIG4 WAS ZMYND10

Column: pone.0322130.s001.pdf-35-SYNRG
Genes (9): ADGRL4 COLEC12 EGR3 FPR1 GIMAP6 LILRB4 XAF1 ZMYND15 ZNF461

Column: pone.0322130.s001.pdf-35-AP2B1
Genes (46): ADAMTS2 ADAP2 APBB1IP C3AR1 CCR1 CD163 CD300A CD53 CD86 CDH5 COL5A2 COL6A3 CXCL16 CYBB EVI2B FCGR2A FCGR3A FOSB GIMAP4 GIMAP7 HAVCR2 HCK LAIR1 LCP2 LRRC25 MPEG1 MS4A4A MS4A6A NCF2 NCF4 OLFML2B PARP14 PLEK PRRX1 SASH3 SIGLEC1 SLAMF8 SLCO2B1 SRGN TLR2 VCAN VSIG4 ZNF260 ZNF420 ZNF529 ZNF567

Column: pone.0322130.s001.pdf-36-LAT2
Genes (40): ADAP2 APBB1IP ARHGAP30 C3AR1 CD300A CD37 CD4 CD53 CD86 CSF1R CYBB EVI2B FCGR2A FERMT3 FYB1 GNA15 HAVCR2 HCK IL10RA ITGB2 LAIR1 LAPTM5 LAT2 LCP2 LILRB4 LRRC25 LSP1 MNDA NCF2 NCF4 OLR1 OSCAR PLEK PTPRC SASH3 SELPLG SLAMF8 SPI1 STX17 WAS

Column: pone.0322130.s001.pdf-36-LILRB4
Genes (10): ETV7 GNA15 INHBA LILRB4 PCNX1 PDGFRA ZMYND10 ZNF211 ZNF567 ZSCAN30

Column: pone.0322130.s001.pdf-36-CCR1
Genes (53): ABI3 ADGRA2 C1QA C1QB C1QC C3AR1 CD14 CD37 CD53 CDH11 CFAP144 CFAP90 CIMIP1 COL11A1 COL5A2 COL8A1 CRISPLD2 CYBB DCAF5 DCN EMILIN1 EVI2B FCGR2A FCGR3A FERMT3 GASK1B ISM1 ITGA11 ITGB2 LAIR1 LAPTM5 LHFPL6 MS4A6A OLFML1 PDLIM3 PLEK POSTN RNASE6 SELPLG SERPINE1 SFRP2 SPI1 SRGN TAP1 TEKT2 THBS2 TMEM158 VCAN WAS ZNF260 ZNF397 ZNF420 ZNF776

Column: pone.0322130.s001.pdf-37-TMIGD3
Genes (5): EDIL3 PTPRC TMIGD3 ZBTB43 ZNF845

Column: pone.0322130.s001.pdf-37-GPR34
Genes (52): ABI3 AIF1 APBB1IP C3AR1 CCR1 CD163 CD37 CD4 CD48 CD53 CD86 CSF1R CYBB EVI2B FBN1 FCGR2A FERMT3 FGL2 FPR3 FYB1 GAPVD1 GIMAP4 GIMAP6 GPR34 HAVCR2 HCK IL10RA IL2RG ITGB2 LAIR1 LAT2 LCP2 LILRB4 LRRC25 LSP1 MNDA MPEG1 MS4A6A MS4A7 MSR1 NCF2 NCF4 PLEK RNASE6 SASH3 SELPLG SLAMF8 TIPE2 TLR2 TREM2 WAS ZNF761

Column: pone.0322130.s001.pdf-37-INHBA
Genes (9): BIN3 CFAP90 CTSW INHBA LCP2 MFAP3 MMP19 RBM28 ZNF548

Column: pone.0322130.s001.pdf-37-COL6A3
Genes (54): ABI3 ADAP2 APBB1IP ARHGAP30 C3AR1 CCAR2 CCL5 CCR1 CD163 CD300A CD37 CD86 CFAP144 CIMIP1 COL3A1 COL5A1 COL8A1 CSNK1A1 EVI2B FCGR2A FERMT3 FGL2 FN1 FPR3 GIMAP4 HAVCR2 HCK LAIR1 LPXN LRRC25 MMP2 MNDA MPEG1 MS4A4A MS4A6A MS4A7 MSR1 NCF2 NCF4 PLEK SASH3 SELPLG SERPINE1 SIGLEC1 SLAMF8 SLCO2B1 SPARC THBS1 THBS2 TLR2 TNFSF13B TNPO3 WAS ZNF304

Column: pone.0322130.s001.pdf-38-PTPRC
Genes (7): ADAM12 CD3E CFAP45 HERC1 LAT2 PTPRC ZNF180

Column: pone.0322130.s001.pdf-38-FCGR3A
Genes (55): ADAMTS2 ADAP2 APBB1IP CCL5 CD14 CD2 CD300A CD86 COL11A1 COL1A1 COL1A2 COL3A1 COL5A1 COL5A2 COL6A3 ECM1 FBN1 FCER1G FN1 FYB1 GNA15 GPR34 GZMA HAVCR2 HCK IL10RA IL2RB IL2RG INHBA ITGA11 LAIR1 LAPTM5 LCP2 LILRB4 LOX LRRC25 LUM LYZ MMP11 MNDA NCF4 NKG7 OLFML2B OSCAR POSTN SASH3 SPARC SPI1 THBS2 TIPE2 VCAN WDR38 ZMYND10 ZNF45 ZNF609

Column: pone.0322130.s001.pdf-38-LCP2
Genes (11): ALS2 CD300A DIP2A GIMAP7 LCP2 PIKFYVE PINX1 PRRX1 SNX29 ZNF44 ZZEF1

Column: pone.0322130.s001.pdf-38-CYBB
Genes (51): ANKFY1 C1QA C1QB C1QC C3AR1 CD4 CD53 CD86 CDH11 CLEC16A COL3A1 COL5A2 COL6A3 CSF1R CTSK CYBB FBN1 FCGR2A FCGR3A FERMT3 GIMAP4 GLT8D2 HAVCR2 HCK ITGB2 LAIR1 LAPTM5 LRRC25 LSP1 LUM MCM3AP MINK1 MRTFB MS4A6A MSR1 NCF2 NCF4 PCNT PIKFYVE PLEK RNASE6 SASH3 SNAI2 SPI1 TIPE2 TRIP12 VCAM1 VCAN WAS ZNF136 ZNF791

Column: pone.0322130.s001.pdf-39-ABI3
Genes (49): ADAP2 AIF1 ALOX5AP C1orf162 C3AR1 CD14 CD163 CD37 CD4 CD53 CDH11 COL1A1 COL1A2 COL3A1 COL5A1 COL6A3 CSF1R CYBB EVI2B FBN1 FERMT3 FILIP1L GASK1B GIMAP4 GIMAP6 GPR34 HCK IL10RA ITGA5 ITGB2 LAIR1 LAPTM5 LPXN LSP1 LY86 MPEG1 MS4A6A MS4A7 NCF4 PLEK RNASE6 SELPLG SH2B3 SLCO2B1 SPI1 SRPX2 THBS2 TREM2 WAS

Column: pone.0322130.s001.pdf-39-CD300A
Genes (7): CD2 CD300A IGLL5 ITGA11 LAIR1 MSRB3 SPRTN

Column: pone.0322130.s001.pdf-39-CD53
Genes (53): ADAMTS2 ADAP2 AEBP1 AIF1 ALOX5AP APBB1IP C1QA C1QB C1QC CCL5 CD14 CD48 CD86 COG2 COL10A1 COL11A1 COL1A1 COL1A2 COL3A1 COL5A1 COL5A2 COL6A3 COL8A1 CTSK FBN1 FN1 FNDC1 GZMA HAVCR2 HCK IL2RG ISM1 JCHAIN LAPTM5 LRRC25 MMP2 MNDA MS4A4A MS4A7 NCF2 NCF4 NKG7 POSTN SASH3 SLAMF8 SLCO2B1 SPARC SPI1 SRGN THBS2 TIPE2 TLR2 VCAN

Column: pone.0322130.s001.pdf-40-TRPV2
Genes (6): DOK2 FYB1 HBA1 IL2RB TRPV2 ZNF432

Column: pone.0322130.s001.pdf-40-C3AR1
Genes (47): ABI3 AIF1 APBB1IP C1orf162 C3AR1 CCL5 CD2 CD37 CD4 CD48 CD53 CD86 CSF1R CTSW CYBB EVI2B FERMT3 FGL2 GIMAP4 GIMAP7 GZMA HAVCR2 HBB HCK IL10RA IL2RG ITGB2 LAIR1 LAPTM5 LCP2 LILRB4 LRRC25 LSP1 MNDA MPEG1 MS4A6A NCF4 NKG7 PLEK SASH3 SELPLG SLAMF8 SPI1 TIPE2 TNFSF13B WAS ZNF614

Column: pone.0322130.s001.pdf-40-LAIR1
Genes (6): CD48 LAIR1 NCF2 OPA3 TLR2 TTC5

Column: pone.0322130.s001.pdf-40-CCR1
Genes (44): ABI3 ADAP2 AIF1 C1QA C1QB C1QC C3AR1 CD14 CD163 CD37 CD4 CD53 CD86 CSF1R CYBB DMWD EVI2B FCGR2A FCGR3A FERMT3 FPR3 GIMAP4 GMFG HAVCR2 HCK ITGB2 LAPTM5 LPXN LSP1 LST1 MPEG1 MS4A6A MSR1 NCF2 PIP4P1 PLEK RNASE6 SASH3 SELPLG SLAMF8 SPI1 SRGN VSIG4 WAS

Column: pone.0322130.s001.pdf-41-MCM3AP
Genes (55): ABI3 ADAP2 AIF1 APBB1IP C1QB C1QC C3AR1 CD14 CD163 CD300A CD37 CD4 CD53 CD86 CENPF CSF1R CYBB EVI2B FCGR2A FCGR3A FERMT3 FGL2 FPR3 GIMAP4 GIMAP6 GNA15 GPR34 HAVCR2 HCK ITGB2 LAIR1 LAPTM5 LCP2 LILRB4 LRRC25 MNDA MPEG1 MS4A4A MS4A6A MS4A7 NCF4 PLEK RNASE6 SASH3 SELPLG SH2B3 SIGLEC1 SLCO2B1 SPI1 STAB1 TIPE2 VSIG4 WAS ZNF420 ZNF567

Column: pone.0322130.s001.pdf-41-NCF2
Genes (6): APBB1IP APOL3 CKAP2L GZMA MRTFB NCF2

Column: pone.0322130.s001.pdf-41-CCR1
Genes (46): ABI3 ADAP2 ALOX5AP ARHGAP30 BUB1 C3AR1 CCL5 CD14 CD37 CD4 CD53 CD86 CSF1R CYBB EVI2B FCGR2A FCGR3A FERMT3 FPR3 GBP4 GIMAP4 GPR34 HAVCR2 HCK ITGB2 LAPTM5 LPXN LRRC25 LSP1 LY86 MARF1 MNDA MPEG1 MS4A6A MS4A7 NCF4 NKG7 PLEK RNASE6 RRN3 SASH3 SELPLG SLCO2B1 SPI1 WAS ZC3H7A

Column: pone.0322130.s001.pdf-42-FPR1
Genes (5): FPR1 GIMAP6 LILRB4 MSC OTULIN

Column: pone.0322130.s001.pdf-42-CD300A
Genes (43): ADAP2 APBB1IP C3AR1 CD14 CD163 CD300A CD48 CD53 CD86 COL3A1 CSF1R CYBB DCN EVI2B FBN1 FCGR2A FCGR3A FN1 GIMAP4 GNA15 GPR34 HAVCR2 HCK ICE1 LAIR1 LAPTM5 LCP2 LRRC25 MNDA MPEG1 MS4A6A MS4A7 NCF4 OSCAR PLEK SASH3 SH2B3 SLAMF8 SLCO2B1 TIPE2 TLR2 VCAN VSIG4

Column: pone.0322130.s001.pdf-42-C1QC
Genes (55): ABI3 ADAMTS2 ADAP2 AIF1 C1QA C1QB C1QC C1orf162 C3AR1 CCR1 CD14 CD37 CD53 CDH11 CRISPLD2 CSF1R CYBB EOLA2 ESAM EVI2B FCER1G FCGR2A FCGR3A FERMT3 FGL2 FPR3 GASK1B GIMAP4 HAVCR2 HCK ITGB2 LAPTM5 LRRC25 LY86 MNDA MS4A4A MS4A6A MS4A7 MSR1 NCF4 NID1 PLEK RNASE6 SASH3 SELPLG SLAMF8 SPI1 SRGN TIPE2 TNFSF13B TYROBP VCAM1 VSIG4 VWF WAS

Column: pone.0322130.s001.pdf-43-LILRB4
Genes (6): LILRB4 OSCAR PDGFRA SPEF1 ZMYND10 ZNF211

Column: pone.0322130.s001.pdf-43-MS4A7
Genes (44): ABI3 ADGRA2 AIF1 C1QB C1QC C3AR1 CD14 CD163 CD37 CD4 CD53 CD86 CFAP144 CFAP90 CSF1R CYBB EVI2B FCER1G FCGR2A FCGR3A FERMT3 FPR3 GNA15 HAVCR2 HCK ITGB2 LAIR1 LAPTM5 LHFPL6 LSP1 MNDA MPEG1 MS4A6A NCF4 OLR1 PLEK RNASE6 RSPH1 SASH3 SELPLG SPI1 TIPE2 WAS ZNF776

Column: pone.0322130.s001.pdf-43-COL8A1
Genes (42): ABI3 AEBP1 AIF1 C1orf162 CD37 CD53 COL1A1 COL3A1 COL5A1 COL5A2 COL6A2 COL6A3 CRISPLD2 ECM1 EVI2B FERMT3 FN1 FPR3 GIMAP4 GMFG HAVCR2 IL2RG ISM1 LAPTM5 LRRC25 LST1 LY86 MMP2 MS4A6A NCF4 OLFML2B PDGFRB POSTN RNASE6 SASH3 SELPLG SPARC SPI1 THBS2 TREM2 VCAN WAS

Column: pone.0322130.s001.pdf-44-PDGFRA
Genes (10): DCHS1 EPYC GNA15 INHBA KIF15 LCP2 LMOD1 RBM28 ZNF507 ZNF567

Column: pone.0322130.s001.pdf-44-EMILIN1
Genes (52): ADGRA2 AEBP1 AIF1 ALOX5AP APBB1IP C3AR1 CD14 CD300A CD4 CD53 CD86 CKAP2L COL10A1 COL11A1 COL1A1 COL3A1 COL5A2 COL8A1 CRISPLD2 CSF1R CTSK CYBB ECM1 EPYC FCGR2A FERMT3 FN1 GARRE1 HAVCR2 HCK ITGA11 ITGB2 KIF4A LAIR1 LAPTM5 LRRC25 LSP1 LUM MMP11 NCF4 PDLIM3 PLEK SASH3 SELPLG SFRP2 SPI1 THBS2 TNPO3 VCAN WAS ZNF420 ZNF607

Column: pone.0322130.s001.pdf-44-TNFAIP8L2
Genes (10): EVI2A KBTBD7 NCF4 PPAN SIGLEC1 SRRD TIPE2 VCAM1 ZNF136 ZNF562

Column: pone.0322130.s001.pdf-44-ARHGDIB
Genes (50): ABI3 ADAP2 AIF1 C1QA C1QB C1QC C3AR1 CCR1 CD14 CD163 CD37 CD53 CDC37 COL5A2 CSF1R CYBB EIF3G EVI2B FCER1G FCGR2A FCGR3A FERMT3 GIMAP4 HAVCR2 HCK ITGB2 KBTBD6 LAPTM5 LPXN LRRC25 LY86 MMP2 MPEG1 MS4A4A MS4A6A PLEK RNASE6 SASH3 SELPLG SLCO2B1 SPI1 TFIP11 THBS2 TYROBP VCAN VSIG4 WAS ZNF121 ZNF426 ZNF791

Column: pone.0322130.s001.pdf-45-LCP2
Genes (6): DIP2A GIMAP7 LCP2 PINX1 ZNF44 ZSCAN29

Column: pone.0322130.s001.pdf-45-TLR2
Genes (51): ABI3 ADAP2 AIF1 ALOX5AP APBB1IP C1QB C1QC C1orf162 C3AR1 CCR1 CD14 CD37 CD4 CD48 CD53 CD86 CSF1R CYBB EVI2B FCER1G FCGR2A FCGR3A FERMT3 FGL2 FPR3 GIMAP4 GPR34 HAVCR2 HCK ITGB2 LAPTM5 LRRC25 LSP1 MCM3AP MNDA MPEG1 MS4A6A MS4A7 MSR1 NCF4 PCNT PLEK RNASE6 SASH3 SELPLG SLAMF8 SPI1 TIPE2 VPS39 WAS ZNF791

Column: pone.0322130.s001.pdf-45-NCF4
Genes (19): ANAPC10 C19orf44 C4A CCL3 CFAP144 G2E3 GAPVD1 HECTD4 ISM1 KIF20B MNDA NCF4 OLFML1 PODN USP34 ZNF28 ZNF587 ZNF653 ZNF776

Column: pone.0322130.s001.pdf-45-C1QA
Genes (52): ADAP2 BIRC6 C1QB C1QC C3AR1 C4B CCL4 CD53 CDH11 CHERP CIMIP1 COL11A1 COL3A1 COL5A1 COL5A2 COL8A1 CYBB DCN EP400 EVI2B FBXO11 FCGR2A FCGR3A FGL2 FILIP1L GASK1B GIMAP4 GOLGA1 GOLGA3 HAVCR2 KIF11 LAPTM5 LSM6 MED13L MS4A6A MS4A7 MSR1 PLEK PRKCSH SASH3 SCFD1 SETD1B SSH1 THBS2 TIMP2 TYROBP UBE3B VCAN ZNF134 ZNF304 ZNF468 ZNF587

Column: pone.0322130.s001.pdf-46-EDNRA
Genes (54): ABI3 ADAMTS2 ADAP2 AIF1 ALOX5AP APBB1IP C3AR1 CCL5 CD14 CD163 CD4 CD53 CD86 COL10A1 COL11A1 COL5A2 COL8A1 CRISPLD2 CSF1R CTSK CYBB FBN1 FCGR2A FCGR3A FERMT3 FNDC1 FPR3 GPR34 GZMA HAVCR2 HCK IL2RG ITGB2 LAIR1 LAPTM5 LRRC25 MNDA MS4A6A MSR1 NCF4 NKG7 PDLIM3 PLEK PODN RNASE6 SASH3 SLCO2B1 SNAI2 SPI1 TIPE2 TLR2 VCAN VSIG4 WAS

Column: pone.0322130.s001.pdf-46-ISM1
Genes (10): ADAP2 ARHGAP30 CIMAP3 COL11A1 GASK1B GLT8D2 HELZ ISM1 OLR1 TAOK1

Column: pone.0322130.s001.pdf-46-COL1A2
Genes (52): ADAP2 ANTXR1 BPTF C1QC C3AR1 CCR1 CD14 CD163 CD37 CD4 CD53 CDH11 COL1A1 COL5A2 COL6A3 CSF1R CYBB EMILIN1 EVI2B FCGR2A FCGR3A FERMT3 FN1 GIMAP4 GPR183 GPR34 HAVCR2 HCK ITGB2 LAPTM5 LHFPL6 LPXN LRRC25 MPEG1 MS4A4A MS4A6A MS4A7 NUFIP2 PDGFRB PLEK POSTN SASH3 SELPLG SLCO2B1 SNAI2 SPARC STAB1 TEKT2 THBS2 VCAN VSIG4 WAS

Column: pone.0322130.s001.pdf-47-ITGA11
Genes (5): IGLL5 ITGA11 LAIR1 MSRB3 USP35

Column: pone.0322130.s001.pdf-47-ECM1
Genes (50): ABI3 ACTA2 ADAP2 AEBP1 APBB1IP CCR1 CD163 CD37 CD48 CD86 COL1A1 COL1A2 COL3A1 COL5A1 COL5A2 DCN EVI2B FBN1 FGL2 FN1 FPR3 GPR34 HAVCR2 HCK JCHAIN KCTD21 LRRC25 LUM MMP11 MMP2 MNDA MPEG1 MS4A4A MS4A6A MS4A7 MSR1 NCF2 NCF4 PLEK SASH3 SH2B3 SLAMF8 SLCO2B1 STAB1 THBS1 THBS2 TIPE2 TLR2 VCAN WAS

Column: pone.0322130.s001.pdf-47-MS4A7
Genes (39): ABI3 AIF1 C1QA C1QB C1QC C3AR1 CCR1 CD14 CD163 CD37 CD4 CD53 CSF1R CYBB EVI2B FCER1G FCGR2A FCGR3A FERMT3 FGL2 GAL3ST4 GIMAP4 GPR34 HAVCR2 HCK ITGB2 LAPTM5 MPEG1 MS4A4A MS4A6A MSR1 PLEK RNASE6 SASH3 SELPLG SPI1 STAB1 VSIG4 WAS

Column: pone.0322130.s001.pdf-48-FERMT3
Genes (41): ABI3 AIF1 ALOX5AP C1QA C1QB C1QC C1orf162 C3AR1 CD14 CD37 CD4 CD53 CD86 COL11A1 CSF1R CYBB EVI2A EVI2B FCER1G FCGR2A FCGR3A GIMAP4 GMFG HAVCR2 HCK IL2RG ITGB2 LAPTM5 LSP1 LST1 LY86 MNDA PLEK RNASE6 SASH3 SELPLG SPI1 SRGN TIPE2 VSIG4 WAS

Column: pone.0322130.s001.pdf-48-MPEG1
Genes (46): ABI3 AIF1 ALOX5AP BRD4 C1QA C1QB C1QC C3AR1 CCR1 CD14 CD37 CD4 CD53 CHERP CSF1R CYBB EPS15L1 EVI2B FCER1G FCGR2A FCGR3A FERMT3 FGL2 FPR3 GIMAP4 GPR34 GTPBP3 HCK ITGB2 LAPTM5 LPXN LY86 MPEG1 MS4A4A MS4A6A MSR1 PIBF1 PLEK RNASE6 SASH3 SELPLG SLC35E1 SPI1 SRGN VSIG4 WAS

Column: pone.0322130.s001.pdf-49-CD48
Genes (8): APBB1IP APOL3 CD48 CKAP2L CMTR2 GZMA NCF2 ZNF420

Column: pone.0322130.s001.pdf-49-SPI1
Genes (46): ABI3 ADAP2 AP1G1 APOL6 BUB1 C1orf162 C3AR1 CCL5 CCR1 CD37 CD53 CD86 CIP2A CYBB DEPDC1 EVI2B FCER1G FCGR2A FERMT3 GIMAP4 GPR34 HAVCR2 HCK IL2RG ITGB2 KIF2C KIF4A LAPTM5 LRRC25 LYZ MNDA MPEG1 MS4A6A MS4A7 NCAPH NCF4 NKG7 PLEK RACGAP1 SASH3 SELPLG SLCO2B1 TIPE2 TYROBP WAS ZNF607

Column: pone.0322130.s001.pdf-49-SASH3
Genes (34): ABI3 AIF1 C1QA C1QB C1QC C3AR1 CCR1 CD14 CD163 CD37 CD4 CD53 CSF1R CYBB EVI2B FCGR2A FCGR3A FERMT3 FGL2 GIMAP4 HCK ITGB2 LAPTM5 LPXN MPEG1 MS4A6A MSR1 PLEK RNASE6 SELPLG SPI1 SRGN VSIG4 WAS

Column: pone.0322130.s001.pdf-50-LSP1
Genes (45): ABI3 ADAP2 AIF1 ALOX5AP C1orf162 C3AR1 CCR1 CD163 CD37 CD4 CD53 CSF1R CTSS CYBB EVI2B FCGR2A FCGR3A FERMT3 FGL2 FPR3 GIMAP4 GPR34 HAVCR2 HCK ITGB2 LAPTM5 LRRC25 LSP1 LY86 MNDA MPEG1 MS4A4A MS4A6A MS4A7 MSR1 NCF4 PLEK RNASE6 SASH3 SELPLG SPI1 TIPE2 TREM2 VSIG4 WAS

Column: pone.0322130.s001.pdf-50-SASH3
Genes (11): CRISPLD2 DDX60 DNAJC16 HCK MCM8 SAMD9L SASH3 TNFSF13B VPS8 ZNF304 ZNF506

Column: pone.0322130.s001.pdf-50-LAPTM5
Genes (49): ABI3 C1QA C1QB C1QC C3AR1 CCR1 CD163 CD37 CMPK2 COL3A1 COL5A1 COL5A2 COL8A1 CTSS CYBB EVI2B FBXO42 FCGR2A FERMT3 FGL2 FN1 GIMAP4 HERC6 IFI44 IFI44L IFIT1 IFIT2 IFIT3 ITGB2 MMP2 MPEG1 MS4A6A MX1 OAS1 OAS2 OAS3 OASL PLEK RSAD2 SELPLG SENP2 SERPINE1 SPARC THBS2 TRMT6 VCAN WAS ZNF134 ZNF253

Column: pone.0322130.s001.pdf-51-CD86
Genes (6): CD86 EOLA1 FBN1 PDLIM3 SLAMF8 ZNF367

Column: pone.0322130.s001.pdf-51-CD14
Genes (49): ACTA2 ACTG2 ADAMTS2 AEBP1 ANGPTL2 ANTXR1 C1QA C1QB C1QC CD37 CDH11 COL10A1 COL11A1 COL1A1 COL1A2 COL3A1 COL5A1 COL5A2 COL6A3 COL8A1 CRISPLD2 CYBB DCN ECM1 EOLA2 EVI2B FBN1 FCER1G FERMT3 FILIP1L FN1 HCK IL2RG ITGB2 LAPTM5 LOX LOXL2 LUM MMP2 MPEG1 PDGFRB PLEK SMC2 SNAI2 SPARC SRGN THBS2 TYROBP VCAN

Column: pone.0322130.s001.pdf-51-HCK
Genes (7): ABI3 C1QTNF6 CCR1 COL16A1 HCK MSR1 SRPX2

Column: pone.0322130.s001.pdf-51-CSF1R
Genes (36): AEBP1 AIF1 C1QA C1QB C1QC C3AR1 CD14 CD163 CD37 CD53 CDH11 COL3A1 COL5A1 COL5A2 COL6A3 CREB3L1 CYBB EVI2B FCGR2A FCGR3A FGL2 FPR3 GIMAP4 LAPTM5 LST1 LY86 MPEG1 MS4A6A MSR1 PLEK RNASE6 SPARC SPI1 SRGN VSIG4 WAS

Column: pone.0322130.s001.pdf-52-SLAMF8
Genes (7): ADAMTS2 MGA SGO1 SLAMF8 TIPE2 ZNF160 ZNF707

Column: pone.0322130.s001.pdf-52-CD53
Genes (53): ABI3 ADAP2 AIF1 C1QA C1QB C1QC C1orf162 C3AR1 CD14 CD37 CD4 CD53 COL11A1 COL1A1 COL3A1 COL5A1 COL5A2 CSF1R CYBB ECM1 ECT2 EVI2B FCER1G FCGR2A FERMT3 GIMAP4 GMFG GPR34 HAVCR2 HCK ITGB2 LAPTM5 LRRC25 LSP1 LST1 LY86 MNDA MS4A6A MS4A7 NCF4 PLEK RNASE6 SASH3 SCRIB SELPLG SPARC SPI1 THBS2 TP53BP1 TREM2 TYROBP WAS ZNF761

Column: pone.0322130.s001.pdf-52-ABI3
Genes (16): ABI3 ADGRA2 AKAP13 AQR CACTIN CDK12 CXCL11 EP400 FBXO45 FGL2 H3C4 LST1 MIMS1 PCNT SIRT7 ZNF106

Column: pone.0322130.s001.pdf-52-FERMT3
Genes (44): ABHD2 AIF1 AQR C1QA C1QB C1QC C1orf162 C3AR1 CD14 CD4 CD53 CXCL10 CYBB DUS1L EIF2AK4 EMILIN1 EVI2B FCER1G FCGR2A FCGR3A FZR1 GBP4 GIMAP4 GMFG GOLGA3 H2AC7 HLA-DPB1 LAPTM5 LHFPL6 LY86 MCM3AP MED1 MPEG1 MS4A6A NID1 PAK2 PDGFRB PLEK RNASE6 SEH1L SELPLG SENP5 SPI1 TYROBP

Column: pone.0322130.s001.pdf-53-EMSY
Genes (8): COG8 EMSY EVI2A KBTBD7 NCF4 SIGLEC1 STX17 ZSCAN25

Column: pone.0322130.s001.pdf-53-RSF1
Genes (49): ABI3 ADAP2 AIF1 C1QC C1orf162 C3AR1 CD14 CD163 CD37 CD4 CD53 CSF1R CYBB EVI2B FCER1G FCGR2A FCGR3A FERMT3 GIMAP4 GPR34 HAVCR2 HCK INTS4 ITGB2 KBTBD6 LAPTM5 LRRC25 LSP1 LST1 LY86 LY96 MNDA MS4A6A MS4A7 NCBP1 NCF4 PLEK RNASE6 SASH3 SELPLG SLCO2B1 SPI1 STAB1 TERF2 TREM2 TRRAP VSIG4 WAS ZKSCAN5

Column: pone.0322130.s001.pdf-53-C8orf76
Genes (10): COPZ2 FDX2 HERC5 HOXB6 MPEG1 MS4A6A OASL RO60 TRAPPC8 WIPF1

Column: pone.0322130.s001.pdf-53-MRPL13
Genes (49): C3AR1 CD163 CD37 CD4 CD53 CDC73 CMPK2 COL1A1 COL3A1 COL5A1 COL5A2 COL6A3 CREB3L1 CSF1R CYBB DAB2 DSG2 EVI2B FCGR2A FCGR3A FERMT3 FPR3 HERC6 HOXB5 HOXB8 IFI44 IFI44L IFIH1 IFIT1 IFIT3 ITGB2 LAPTM5 LPXN LY86 MMP2 MS4A6A MX1 OAS1 OAS2 OAS3 PIN1 PLEK RSAD2 SELPLG SPARC THBS2 VCAN WAS ZNF24

Column: pone.0322130.s001.pdf-54-NCF4
Genes (16): CFAP144 CIP2A GAPVD1 ISM1 KIF20B LAMA4 MNDA NCF4 OLFML1 PIGG PODN SKA1 STIL USP34 ZNF28 ZNF500

Column: pone.0322130.s001.pdf-54-C1QA
Genes (53): ABI3 AEBP1 AIF1 ALOX5AP C1QB C1QC C3AR1 CCR1 CD14 CD37 CD4 CD53 CIMIP1 COL5A2 COL8A1 CSF1R CYBB DEPDC1 ECT2 EVI2B FBXO11 FCGR2A FCGR3A FERMT3 FPR3 GAK GIMAP4 GOLGA1 GPR34 HAVCR2 HCK ITGB2 KIF11 LAPTM5 LRRC25 LSP1 LST1 LY86 MGRN1 MS4A6A PCGF3 PDGFRB PLEK RACGAP1 RC3H2 RNASE6 SASH3 SELPLG SPI1 THBS2 TYROBP WAS ZNF468

Column: pone.0322130.s001.pdf-54-MS4A6A
Genes (8): CD93 CDH11 COL8A1 FNDC1 GON4L MRPL42 MS4A6A ZNF14

Column: pone.0322130.s001.pdf-54-GIMAP4
Genes (44): AEBP1 AIF1 ANTXR1 C1QA C1QB C1QC CD14 CD53 COL10A1 COL1A1 COL1A2 COL3A1 COL5A1 COL5A2 COL6A3 COL8A1 CREB3L1 CSF1R CYBB DAB2 DCN EMILIN1 FCGR3A FILIP1L FN1 GATAD2B ITGB2 LAPTM5 MMP2 RNASE6 SERPINE1 SFRP4 SH2B3 SNAI2 SPARC SPI1 SRGN THBS1 THBS2 TIMP2 UBE2N VCAN VSIG4 ZNF253

Column: pone.0322130.s001.pdf-55-OLR1
Genes (9): ACTG2 ADAP2 ARHGAP30 COL11A1 GASK1B HELZ OLR1 RNF8 SLC7A7

Column: pone.0322130.s001.pdf-55-HAVCR2
Genes (51): ABI3 ACTA2 ALOX5AP BPTF C1QTNF6 C3AR1 CD163 COL3A1 COL5A1 COL5A2 COL6A3 COL8A1 COPZ2 CRISPLD2 CSF1R CTSK CYBB ECM1 FCGR2A FERMT3 FN1 FPR3 GPR34 HAVCR2 HCK ITGB2 LHFPL2 LOX LRRC25 LUM MED13 MMP11 MMP2 MPEG1 MS4A6A MS4A7 MSR1 PLEK POSTN RNASE6 SASH3 SELPLG SFRP2 SH2B3 SLCO2B1 SPARC STAB1 TBC1D22B THBS2 VCAN WAS

Column: pone.0322130.s001.pdf-55-LMTK2
Genes (7): CD37 CNST GMFG HOXB5 INTS9 KANSL1 WAS

Column: pone.0322130.s001.pdf-55-TRRAP
Genes (33): AHCTF1 AIF1 ARHGDIB C1QA C1QB C1QC C1orf162 C3AR1 CCAR2 CD14 CD37 CD4 CD53 CSF1R CYBB EVI2B FCER1G FCGR2A FERMT3 GIMAP4 GPATCH8 HOXB8 ITGB2 LAPTM5 LPXN LSP1 LY86 LY96 RNASE6 SELPLG SPI1 STAB1 TYROBP

Column: pone.0322130.s001.pdf-56-CD53
Genes (36): ABI3 AIF1 C1QC C1orf162 C3AR1 CD14 CD163 CD37 CD4 CD53 CEP95 CSF1R CYBB EVI2B FCGR2A FCGR3A FERMT3 FPR3 GPR34 HAVCR2 HCK HMOX1 ITGB2 LAPTM5 LRRC25 LSP1 MPEG1 MS4A4A MS4A6A MS4A7 PLEK SASH3 SH2B3 STAB1 VSIG4 WAS

Column: pone.0322130.s001.pdf-56-CD37
Genes (19): AP1M1 ATE1 ATXN1L COL10A1 FILIP1L GAL3ST4 GPR183 IFT70A IL2RG INTS12 LAMP3 LPXN NSD3 PLEK SAMD9 SEH1L SNAI2 UTP6 ZNF646

Column: pone.0322130.s001.pdf-56-C1QC
Genes (43): AP1G1 ASH2L C1QB C1QC C3AR1 CCL5 CD14 CD163 CD53 COL3A1 COL6A3 CSF1R CYBB DHX38 DYNC1LI2 EPS15L1 EVI2B FCGR2A FCGR3A FERMT3 FPR3 GLG1 IFIT2 IFIT3 ITGB2 LAPTM5 MX1 NKG7 OAS2 OAS3 PTPN2 RGS1 RHOT1 SEC23IP SELPLG SETD1A SFRP4 SPARC SRGN TIMP2 UBE2D3 VSIG4 ZNF629

Column: pone.0322130.s001.pdf-57-RNASE6
Genes (36): ABI3 AIF1 C1QA C1QB C1QC C3AR1 CCR1 CD14 CD163 CD37 CD4 CD53 CSF1R CYBB FCGR2A FCGR3A FERMT3 FGL2 FPR3 GIMAP4 GPR34 HAVCR2 HCK LAPTM5 MPEG1 MS4A4A MS4A6A MSR1 PLEK RNASE6 SASH3 SPI1 SRGN STAB1 VSIG4 WAS

Column: pone.0322130.s001.pdf-57-FBXO42
Genes (11): ATXN2 CD163 CMPK2 HOXB3 LY86 PPAT SH2B3 SMAD4 VCAN YLPM1 ZNF526

Column: pone.0322130.s001.pdf-57-MFN2
Genes (51): AIF1 AREL1 ARHGDIB BRAP C1QA C1QB C1QC C1orf162 C3AR1 CD14 CD53 CSF1R CYBB DAB2 FCER1G FCGR2A FCGR3A FERMT3 FPR3 GIMAP4 HLA-DPB1 HOXB4 IFI44 IFI44L IFIH1 IFIT1 IFIT3 LAPTM5 LOX LSP1 MEX3C MX1 OAS1 OAS2 OAS3 OLFML2B PAICS POSTN PTPN11 RIGI RNASE6 RSAD2 SPI1 STAB1 STAT1 THBS2 TNFRSF1B TREM2 TYROBP VSIG4 ZNF574

Column: pone.0322130.s001.pdf-58-LY86
Genes (37): AIF1 ALOX5AP C1QB C1QC C1orf162 C3AR1 CD14 CD163 CD4 CD53 CSF1R CTSS CYBB EVI2B FCER1G FCGR2A FCGR3A FERMT3 FPR3 GIMAP4 GPR34 HCK ITGB2 LAPTM5 LSP1 MPEG1 MS4A6A MSR1 PLEK RNASE6 SASH3 SELPLG SPI1 SRGN TREM2 TYROBP VSIG4

Column: pone.0322130.s001.pdf-58-VCAN
Genes (17): AGO2 CHD6 DHRS4L2 EVI2B FPR3 GIGYF2 HERC6 KIF1B NKG7 POLB RPTOR S100A8 SP100 STAB1 VCAN WASHC2C ZNF784

Column: pone.0322130.s001.pdf-58-COL5A2
Genes (48): AEBP1 AIF1 C1QB C1QC C3AR1 CCL5 CD4 CD53 COL1A1 COL3A1 COL5A1 COL6A3 CSF1R CTHRC1 CTSK CYBB DHRS4 FCGR2A FCGR3A FERMT3 FN1 GIMAP4 IFI44L IFIH1 ITGB2 LAPTM5 LUM MMP2 MTOR MX1 NCOA6 NPLOC4 OAS2 PRDM2 PTK2 RNASE6 S100A9 SELPLG SFRP2 SPARC SPI1 STK4 THBS1 TRIP12 UBE2O VDAC3 WASHC2A ZNF579

Column: pone.0322130.s001.pdf-59-EVI2B
Genes (39): ABI3 AIF1 ALOX5AP C1QA C1QB C1QC C1orf162 C3AR1 CCR1 CD14 CD163 CD37 CD4 CD53 CSF1R CYBB EVI2B FCER1G FCGR2A FCGR3A FERMT3 FGL2 FPR3 GIMAP4 HCK ITGB2 LAPTM5 LPXN LSP1 MPEG1 MS4A6A MSR1 PLEK RNASE6 SELPLG SPI1 TREM2 VSIG4 WAS

Column: pone.0322130.s001.pdf-59-HERC6
Genes (10): ANO8 EDC4 FERMT3 HERC6 MT1H OSGEP POLR3F RSAD2 SELPLG WDR53

Column: pone.0322130.s001.pdf-59-IFI44
Genes (41): AIF1 ALOX5AP C1QA C1QB C1QC C3AR1 CD14 CD4 CD53 CRNKL1 CSF1R CYBB DHX38 FCGR2A FCGR3A GIMAP4 IFI44 IFI44L IFIH1 IFIT1 IFIT2 IFIT3 ITGB2 LAPTM5 LSP1 METTL17 MT1G MX1 OAS1 OAS2 OAS3 PARP14 PARP9 RIGI RNASE6 SELPLG SENP5 SIN3B SPI1 STAT1 VSIG4

Column: pone.0322130.s001.pdf-60-SASH3
Genes (17): ARHGAP11A CRISPLD2 DDX19A DDX60 DEPDC1 DNAJC16 FADS1 HCK LTN1 PRSS1 SAMD9L SASH3 TLK2 TNFSF13B TUBGCP6 URB2 ZNF786
